Paper: PMC13768198
Source: Rummagene, which extracts columns of genes from supplementary tables. Genes are given as human symbols even where the study used another organism, and not in the table's order.

Column: ADHM-15-0-s001.docx-1-Gene
Genes (5): GAPDH, FGF2, COL5A1, COL1A1, PECAM1
